Gene lists read by software from the paper's tables and supplementary files (Rummagene). Names were converted to human gene symbols, whatever the organism studied; row order is not kept.

Genes (479): A4GALT, ABCA1, ABCA6, ABCB11, ABCC4, ABCG2, ABCG4, ABCG5, ABCG8, ABO, ACKR1, ACKR2, ACOXL, ACSL5, ACVRL1, ADCY5, ADGRL2, ADRA2A, AFF1, AGBL1, AK3, AKAP10, AKR1C4, ALDH1A2, ALMS1, ALOX15, ANGPTL1, ANGPTL3, ANGPTL4, ANK1, ANKDD1A, ANKMY1, ANTXR2, AP5B1, APOB, ARHGAP45, ARHGEF3, ARK2N, ARL15, ARVCF, ASAP3, ASB2, ASCL1, ATG7, ATP11A, ATXN1, ATXN2, AVL9, B3GALT4, BAK1, BBOF1, BCAS1, BCAS3, BCL11A, BCL7B, BET1L, BRAP, BRCA2, BRF1, BTG2, BZW2, C12orf43, C19orf33, C1orf105, C2CD4B, CABLES1, CACNA1C, CACNA1S, CAPN3, CARMIL1, CARS1, CASR, CAVIN2, CBL, CCDC69, CCND2, CCND3, CCR2, CCR7, CD151, CD200, CD226, CD300LF, CD300LG, CD33, CD9, CDK6, CEBPE, CELSR2, CERS2, CETP, CFAP251, CILP2, CITED2, CLCN6, CLEC16A, CMIP, CMTM6, CNNM2, COBLL1, CPS1, CR1, CR1L, CRBN, CRP, CRY2, CTF1, CUBN, CX3CR1, CYP24A1, CYP26A1, CYP2R1, CYP7A1, DAB2, DAGLB, DCAF12, DCDC1, DDO, DGKD, DLG4, DNAH11, DNAH2, DNM3, DOCK7, DOCK8, DUSP14, E2F2, EGLN1, EHBP1, EHD3, EHD4, ELF1, ELMO1, ENSA, EPO, EPS15L1, ERGIC3, ESR2, ETS1, EWSR1, EXOC2, EXOC3L2, EXOC3L4, F11, F12, F2R, FADS1, FAM117B, FAM13A, FAM234A, FAR2, FBXO7, FCER1G, FEN1, FLACC1, FLT3, FN1, FN3K, FNTB, FOXP1, FRMD5, FTO, FUT2, FUT6, G6PC2, GALNT2, GATA2, GATA3, GATA6, GATM, GC, GCK, GCKR, GEMIN2, GIMAP7, GLIS3, GP1BA, GP6, GPAM, GPR146, GPRC5A, GPRC6A, GRK5, GRTP1, GSK3B, HABP2, HACD3, HBS1L, HDAC7, HDGFL2, HFE, HK1, HLA-A, HLA-B, HLA-DOA, HMGCR, HNF1A, HNF4A, HPR, HRG, HSD17B13, ICAM1, ICAM5, IFITM2, IGF1R, IKBKE, IKZF1, IKZF2, IKZF4, IL18RAP, IL2RA, IL2RB, IL33R, IL5, IL5RA, IL6R, ILRUN, INHBC, INHBE, INSIG2, INSR, IQGAP2, IRF1, IRF8, IRS1, IRS2, ITGA4, ITIH3, ITPK1, ITPKA, JMJD1C, KALRN, KAT5, KCNK17, KIAA0232, KIF1B, KIT, KITLG, KLF12, KLF14, KNG1, L3MBTL3, LACTB, LCAT, LDLR, LDLRAP1, LEPR, LILRA3, LIPA, LIPC, LIPG, LMO2, LNX2, LPA, LPL, LRPAP1, LTA, LTF, LUC7L, LY9, LYZ, MACO1, MADD, MAFB, MAP1A, MAP3K1, MARK3, MCM4, MECOM, MEF2C, MET, MFN2, MLXIPL, MMUT, MPO, MPP3, MPPED2, MSL2, MTARC1, MTMR3, MTNR1B, MUC1, MYB, MYLIP, MYO1D, MYO1G, MYO9B, NAT2, NECTIN2, NFATC1, NKX2-3, NLRP3, NPC1L1, NRG4, NUDT19, NYNRIN, OR4C46, P2RY2, PABPC4, PBX4, PCDH7, PCSK7, PCSK9, PDE3A, PDE7B, PDIA5, PDXDC1, PDZK1, PEAR1, PEPD, PFAS, PFKM, PGS1, PHLDB1, PIEZO1, PIK3R1, PKD2L1, PLA2G6, PLAUR, PLCG1, PLCL2, PLEC, PLTP, PNPLA3, PPARA, PPARG, PPP1R10, PPP1R3B, PRIM1, PRKAG2, PRKCE, PROX1, PSG1, PSMD3, PTPN11, PTPN2, PTPN22, PVR, PXK, RAB3GAP1, RAD51B, RAF1, RAP1GAP2, RBM5, RBMS1, RCL1, RCOR1, RFC1, RHOC, RNF145, RNF152, RNF43, RORA, RPA1, RPN1, RPS11, RPS6KA1, RREB1, RSPO3, RSRP1, SCARB1, SERPINA1, SH2B3, SHROOM3, SIRPA, SLC16A9, SLC17A1, SLC17A4, SLC22A11, SLC22A12, SLC22A2, SLC22A23, SLC25A11, SLC25A37, SLC2A2, SLC2A9, SLC30A8, SLC34A1, SLC39A8, SLC45A3, SLC47A1, SLC6A13, SLC7A9, SLCO1B1, SLFN14, SMG9, SMIM20, SMOC1, SNRPA, SNX5, SORT1, SPATA6L, SPTA1, SPTB, SPTLC3, SPTY2D1, ST3GAL4, STAB1, STARD3, STAT3, STAT6, STMP1, STXBP6, SV2C, SWAP70, SYCE3, TAOK1, TAOK3, TBC1D5, TBX2, TBX21, TCF7L2, TCN1, TENT5A, TENT5C, TERT, TESK2, TEX14, TF, TFR2, TFRC, THADA, TIMD4, TMCC2, TMEM131L, TMEM176A, TMEM50A, TMPRSS6, TNFRSF10C, TNFRSF13B, TNFSF8, TNIK, TNIP1, TOM1, TOMM40, TOP1, TPM1, TPM4, TRABD, TRAF3, TRAFD1, TRAP1, TRERF1, TRIB1, TRIM10, TRIM5, TRIM58, TRPS1, TSHZ2, TSLP, TSPAN9, TTC39B, TUBB2A, TYK2, TYW1B, UBASH3B, UBE2L3, UBE2O, UBE2Q2, UGT1A1, UMOD, UNCX, USP49, VEGFA, VIL1, VKORC1L1, VLDLR, VMP1, WASL, WDR1, WDR37, WDR72, WNT7B, ZBTB16, ZC3HC1, ZMIZ2, ZNF648, ZPR1, ZYX
Column: pgen.1009077.s002.xlsx-Catalog_SNPs-REPORTED_GENE_S
Caption: serve as “true positive” variants to validate the data and assess competing analysis strategies (**S2 Table**)  Table of 1,313 SNPs extracted from the GWAS Catalog based on prior associations with the lab traits and SNPs considered in this study.These associations have been reported at least once in a mixed-sex, adult, European-predominant population not selected for the presence of any disease.(XLSX)  Click here for additional data file

Paper: PMC7682892
